Source: Rummagene, which extracts columns of genes from supplementary tables. Genes are given as human symbols even where the study used another organism, and not in the table's order.

Genes (57): DDR1 WSB1 NARS2 FNDC3B ZC3H14 MRPL22 CAMK1D LMF1 ZNF608 PPIG CASP8AP2 LZIC XPO1 USP3 EHBP1 WAPL SETDB2 ASAP1 GUCY1A1 TNK2 RSL1D1 TCFL5 ERI3 EXOC6B SEC31A SHOC2 PAFAH1B1 ATRNL1 LPAR1 AFF2 HMGCS1 CNOT10 NIPSNAP3A PTBP2 IQGAP1 ME1 RNF10 CDK13 NRIP1 LONP2 HAS2 SMARCC1 TNN COP1 RAB11FIP1 BAZ2A DOCK9 DDX6 MBTD1 FOXN3 SUCLG2 CHD9 SNX25 MROH1 PIAS1 LPGAT1 CDK17
Column: fgene-12-663091.nxml--Unnamed_5
Caption: were differentially expressed, containing 48 relationships in the circRNA-miRNA-mRNA regulatory network (Figure 5A and **Table 3**)  CircRNA-ceRNA networks in vitiligoDAB2IPSEMA4DTMPRSS13DAPK2RPL22C11orf49SLC8B1SMAD3THRBCRCPSPECC1ATG13ITGB1BP1ANKRD6PXN

Genes (15): CRCP ATG13 SMAD3 PXN RPL22 THRB TMPRSS13 SLC8B1 CSTPP1 DAB2IP SEMA4D DAPK2 ITGB1BP1 ANKRD6 SPECC1
Column: fgene-12-663091.nxml--Gene_id; fgene-12-663091.nxml--Gene_name

Paper: PMC8098995
